Paper: PMC11951071
Source: Rummagene, which extracts columns of genes from supplementary tables. Genes are given as human symbols even where the study used another organism, and not in the table's order.

Column: v1.xml-Table_2-Gene
Genes (10): AP2S1 CASR CDC73 FLCN GCM2 GNA11 MAX RET TRPV6 ZFX
